Gene lists read by software from the paper's tables and supplementary files (Rummagene). Names were converted to human gene symbols, whatever the organism studied; row order is not kept.

Genes (9): ATP5PF F10 F11 F2 F3 F5 F7 F8 F9
Column: pharmaceutics-11-00606.nxml--Run
Caption: The composition of eleven formulations with obtained values of dependent responses is presented in **Table 1**  Composition, mean particle size and entrapment efficiency of CAR-PCL NPs, mean ± SD (n = 3)X1(mg/mL)F1F2F3F4F5F6F7F8F9F10F11

Paper: PMC6921059
